Gene lists read by software from the paper's tables and supplementary files (Rummagene). Names were converted to human gene symbols, whatever the organism studied; row order is not kept.

Genes (100): RHOA, MAP2K4, TGFA, PIK3CG, RPS6KA1, NFKB1, CREB1, SOS1, MAP2K1, TGFB1, BAD, MAPK1, MAP3K1, STAT5B, RAP1A, MAP2K6, SHC3, PRKCD, EIF4EBP1, RAF1, AKT2, PIK3R3, RAPGEF1, IKBKB, MAP2K3, MAP2K2, UBB, MAPK8, MET, PRKCB, RELA, SRC, GSK3B, NCK1, MAP2K7, BRAF, PIK3CA, CCND1, UBA52, KRAS, PIK3CB, PRKCZ, MTOR, MAPK10, NRAS, CASP3, UBC, HRAS, FOXO1, PRKCA, MAPK11, IKBKG, CHUK, SOS2, EGFR, PAK1, CDKN1A, TP53, MAPK14, CBL, PIK3R2, PLCG1, FOXO3, RPS27A, ARAF, GAB1, PIK3CD, EGF, PIK3R5, CRK, CTNNB1, ELK1, ERBB2, MAP3K7, SHC1, PAK2, RAC1, MYC, STAT5A, STAT1, PTEN, ATF2, AKT1, IRS1, RPS6KB1, CDC42, MAPK9, SHC2, CRKL, PTPN11, PDPK1, MAPK3, PIK3R1, NFKBIA, PTK2, GRB2, STAT3, JUN, AKT3, FOS
Column: ipfmc_bib_supplementary_bbae541.docx-10-mRNA

Genes (100): UBC, NUP205, NUP98, PSMD8, UBB, PSMB9, PSMB2, PSMC2, NUP133, PSMA2, PSMD10, POLE3, PSMA3, SEC13, PSMD13, PSMD7, NUP160, RFC3, PSMC3, NUP62, PSMB4, NUP85, NUP88, PSMD3, RFC2, AAAS, PSME3, TP53, PSMC5, POLE, PSMD12, PSMB11, NUP188, NUP54, RPA1, PSMB5, PSME1, PSMA1, NUP210, POM121C, NUP153, PSMB1, PLK1, PSMD5, PSMF1, PSMA4, PSMD14, PSMD2, PSMD6, RAE1, NUP93, NUP107, RBX1, PSMB8, RPS27A, NUP37, POLE4, POM121, PSMB3, POLE2, PCNA, PSMA5, PSME2, CUL1, PSME4, RFC5, PSMD11, RFC4, NUP50, PSMD9, NUP214, TPR, RFC1, UBA52, NUP35, RPA2, UBE2D1, PSMB6, PSMC1, PSMC6, PSMD1, SKP1, NUP43, RANBP2, PSMA7, SKP2, PSMB10, NUP155, NDC1, CDK2, ATM, SEH1L, PSMA8, PSMD4, PSMC4, PSMB7, PSMA6, POLD1, CDK1, RPA3
Column: ipfmc_bib_supplementary_bbae541.docx-10-Methylation

Genes (100): PDPK1, SMAD3, PTPN11, CBL, EGF, BAD, PIK3R3, YWHAQ, STAT3, YWHAH, PLCG1, SRC, MAPK14, IKBKB, MTOR, ATM, IKBKG, PIK3R2, UBC, BRAF, YWHAG, RAC1, MAP2K1, POLR2K, CREB1, UBB, SHC1, PCNA, MAP2K2, RHOA, PIK3CD, ABL1, NFKB1, PIK3R1, HDAC1, POLR2F, SFN, STAT1, NCK1, POLR2L, YWHAE, RPS6KB1, TP53, HRAS, EGFR, BAX, CDK2, MAPK8, RAF1, PIK3CB, UBA52, PTK2, AKT2, GRB2, PRKCB, MDM2, PTEN, PIK3CA, CDK7, GAB1, RPS27A, CTNNB1, FOS, PPP2CA, CDC42, PRKCD, CREBBP, TGFB1, KRAS, JUN, MAPK9, PRKCA, EP300, RELA, CASP3, MAPK3, E2F1, FYN, PLCG2, SP1, MAPK1, POLK, AKT3, NFKBIA, YWHAB, SMAD4, AKT1, CDKN1A, ELK1, POLR2E, VAV1, CDKN2A, NRAS, MYC, SOS1, GSK3B, CCND1, CRK, PAK1, CHUK
Column: ipfmc_bib_supplementary_bbae541.docx-10-CNV

Paper: PMC11514061
